Paper: PMC4336936
Gene lists read by software from the paper's tables and supplementary files (Rummagene). Names were converted to human gene symbols, whatever the organism studied; row order is not kept.

Column: srep08535-s2.xls-Table_S1-Unnamed_7
Caption: Supplementary InformationSupplemental Table S1
Genes (1195): ABCA12, ABCA9, ABCB9, ABCC2, ABR, ABRAXAS1, ABTB1, ACACB, ACO1, ACOX2, ACSL5, ACTA2, ACTL6A, ADAM19, ADAM8, ADAMTS6, ADGRL2, ADIPOR1, ADM, ADTRP, AFAP1, AFAP1L2, AFG3L2, AGAP3, AGRN, AGTRAP, AHNAK2, AJUBA, AKR1A1, AKR1B10, AKR1C3, ALDH1A3, ALDH3B1, ALG14, ALG6, ALKBH2, ALOX5AP, ALS2CL, ANG, ANGPTL4, ANKIB1, ANKRD1, ANKRD10, ANKRD22, ANKRD36B, ANKRD6, ANTXR1, ANTXR2, AOX1, APH1B, APIP, APLP1, APOBEC3F, APOBEC3G, APP, APPL2, ARF4, ARFGAP1, ARFGAP3, ARHGAP44, ARHGAP45, ARHGDIB, ARHGEF16, ARHGEF3, ARID3A, ARSA, ARV1, ASAP2, ASAP3, ASNS, ASPM, ATF5, ATL1, ATOSA, ATOSB, ATP5F1A, ATP5MJ, ATP6V0A4, ATP6V1B1, ATP9A, ATRN, ATXN7L2, AURKB, AUTS2, AVPI1, B3GALNT1, BAG6, BAIAP2L1, BAIAP2L2, BASP1, BCAP29, BCAS4, BCCIP, BCL2L12, BCL6, BCL7C, BDKRB1, BET1, BLCAP, BLOC1S1, BLOC1S6, BLZF1, BMP1, BMPR2, BRSK1, BSDC1, BST2, BUB1, C10orf67, C17orf58, C1QBP, C1QTNF1, C1R, C1RL, C1S, C1orf115, C21orf58, C2orf69, C3, C5orf46, C6orf136, C8orf33, CA2, CA9, CABYR, CACYBP, CALCOCO1, CALD1, CALU, CAND1, CAP1, CAP2, CATSPER2, CAV1, CAV2, CBX5, CCDC102A, CCDC106, CCDC24, CCDC34, CCDC80, CCDC90B, CCDC93, CCDC9B, CCL20, CCN2, CCNA1, CCNA2, CCNB1, CCNB2, CCNG2, CCPG1, CD14, CD151, CD163L1, CD1D, CD44, CD59, CD68, CD82, CDA, CDC123, CDC20, CDC25C, CDC42EP4, CDC45, CDC7, CDCA3, CDH10, CDH13, CDH2, CDK1, CDK4, CDKN1A, CDKN1C, CDKN3, CDT1, CEACAM1, CEACAM6, CEL, CELSR3, CEMIP2, CENPA, CENPE, CENPM, CEP41, CEPT1, CERCAM, CES1, CES2, CFAP58, CFAP74, CFI, CFLAR, CGB1, CGB5, CGN, CHCHD10, CHIC2, CHPF, CHPF2, CHRNA5, CHST12, CHST7, CIAO2A, CISD2, CKAP2L, CKMT1A, CKS1B, CKS2, CLCA2, CLDN1, CLDN7, CLEC2D, CLIC3, CLINT1, CMIP, CMSS1, CMTM3, CMTM7, CNIH1, CNN2, CNOT4, CNPY4, CNTNAP1, COA8, COASY, COCH, COG6, COL12A1, COL16A1, COL17A1, COL7A1, COL8A1, COPG1, COPG2, COQ3, COQ8A, COQ9, COX5A, CRB3, CREB3L2, CREG1, CRIM1, CROT, CSF1R, CSF3, CSGALNACT1, CSMD3, CST3, CTSB, CTSZ, CUTC, CUX1, CXCL16, CXCL2, CXCR4, CXXC1, CYB5A, CYB5R1, CYB5R2, CYBRD1, CYC1, CYP20A1, CYP2J2, CYP4X1, CYREN, CYTH1, DAAM1, DBN1, DCAF7, DCLRE1C, DCTPP1, DEFB103A, DENND11, DENND6B, DENR, DEPDC1B, DGLUCY, DHRS3, DIP2B, DIPK1A, DIPK2A, DIS3L, DKK1, DLAT, DLGAP4, DLGAP5, DLL1, DLL3, DMKN, DNAJB2, DNAJB9, DNAJC12, DNAJC15, DPYSL3, DRAM1, DSCC1, DSG2, E2F2, ECE2, ECHDC3, EEF1B2, EFEMP1, EFR3B, EGFR, EHD1, ELFN2, ELL2, ELMO2, ELOVL6, ENC1, ENKD1, ENPP4, EPAS1, EPB41L5, EPHB4, EPHX4, ERBB3, ERVMER34-1, ESD, EVA1A, EVA1C, EVI2A, EXO5, EXOSC8, EXOSC9, EXT1, EXT2, EYA1, EYA2, F12, F3, FABP5, FADS3, FAM107B, FAM114A1, FAM162A, FAM167A, FAM174B, FAM20C, FAM241A, FAM50A, FANCD2, FANCE, FANCG, FAP, FASN, FAT1, FBL, FBXO2, FECH, FEZ1, FGD6, FGF2, FGFBP1, FGGY, FHL2, FIRRM, FKBP14, FKBP4, FKBP5, FLNB, FN1, FNDC3B, FOLR3, FOS, FOXK1, FOXN3, FOXRED1, FOXRED2, FRMD6, FUCA1, FUCA2, FUT8, FXYD3, GABARAPL1, GABRA2, GALNT1, GALNT11, GALNT14, GALNT18, GALNT2, GALNT3, GAMT, GART, GAS1, GAS6, GASK1B, GATAD1, GBA1, GBP2, GCLM, GCNT1, GDPD5, GEMIN2, GFPT1, GFPT2, GINS2, GLRX3, GLS2, GM2A, GMDS, GMNN, GMPS, GNAI2, GNAS, GNG11, GNPDA1, GOLGA3, GOLGA8B, GOLT1A, GOT1, GPC6, GPR87, GRN, GSDMC, GSDME, GSR, GTPBP6, GTPBP8, H2AC18, H2AC19, H2AC20, H2AC6, H2AJ, H2BC12, H2BC5, H4C14, H4C3, HAS3, HAUS2, HAUS7, HAUS8, HAX1, HBEGF, HEG1, HELZ, HELZ2, HERC5, HERPUD2, HES4, HLA-B, HMBS, HMGB2, HMGN5, HNRNPA1, HNRNPA2B1, HNRNPC, HNRNPD, HNRNPM, HOOK1, HOXC6, HPS5, HRK, HS3ST3A1, HS6ST2, HSD17B12, HSD17B8, HSF2BP, HSPA14, HSPD1, HSPE1, HYAL3, HYLS1, IDUA, IFI27L2, IGF2BP3, IGFBP6, IGFBP7, IGFL1, IKBIP, IKBKE, IL13RA1, IL1A, IL1B, IL32, IL7R, ILDR1, IMPDH2, INAVA, INPP5D, INSC, INTS13, IRAK2, IRF1, IRX3, IRX5, ISG15, ISOC1, ITGA2, ITGAV, ITGB1, ITGB1BP1, ITGB4, ITPKA, IVNS1ABP, JAG1, JAM3, JPH1, JPH2, KANK4, KCNIP3, KCNJ15, KCNK6, KCNS3, KCTD10, KCTD11, KCTD6, KDELR2, KDELR3, KDM2B, KIF11, KIF18A, KIF20A, KIF20B, KIF22, KIF2C, KLHL24, KLK5, KLK7, KPNA2, KRABD3, KRT13, KRT14, KRT15, KRT16, KRT34, KRT80, LAD1, LAMA3, LAMB1, LAMB3, LAMC2, LAMP2, LAMP3, LARGE1, LARP6, LBR, LDB2, LEP, LFNG, LGALS3BP, LHFPL6, LIMA1, LIN9, LIPG, LMBR1, LMNB1, LMOD3, LONP1, LPIN1, LPP, LPXN, LRAT, LRATD2, LRR1, LRRC8B, LSM4, LTBP2, LUZP1, LYAR, LYSET, LYSMD2, M6PR, MACROH2A2, MAD2L1, MAFF, MAGED1, MAGED2, MAGT1, MAL2, MALL, MANEA, MANEAL, MAP1B, MAP1LC3B, MAP7D1, MAPK8IP3, MARCKS, MARCKSL1, MB21D2, MBD4, MBTD1, MCM2, MCM3, MCM4, MCM5, MCM6, MCRIP2, MCTP1, MDK, ME2, MED24, MEGF6, MEST, MET, METAP2, METTL21A, METTL5, MFGE8, MFSD6, MGAT1, MIGA1, MIMS2, MIPEP, MIS18A, MIX23, MME, MND1, MOCS1, MOGAT2, MR1, MRGPRX3, MRPL11, MRPL22, MRPL23, MRPL34, MRPL39, MRPL4, MRPS9, MSLN, MSN, MSRB3, MST1R, MT1F, MT1X, MTFP1, MTHFD2L, MTMR11, MTURN, MUC1, MVP, MYH9, MYL6, MYO1B, MYO5A, MZT1, N4BP2, N4BP2L2, NABP1, NAGK, NAPB, NARS1, NASP, NAV1, NCAPG, NCEH1, NCOR2, NCR3LG1, NDC1, NDRG1, NDUFA10, NDUFB9, NDUFS3, NDUFS7, NEDD4, NEK2, NEXN, NFKB2, NFKBIZ, NGDN, NHERF1, NIF3L1, NLGN4X, NLRP3, NLRP8, NME1, NMT2, NMU, NOL11, NOP16, NOTCH1, NPC1, NPM3, NRBP2, NRCAM, NSMCE4A, NT5C, NT5C2, NT5E, NTMT1, NTN4, NUAK1, NUB1, NUCKS1, NUCLEOLIN, NUDT11, NUDT3, NUDT7, NUF2, NUP107, NUP160, NUP210, NUP42, NUSAP1, ODC1, OIP5, OPTN, ORC2, OSBPL2, OSGEPL1, P3H1, P3H2, P4HA2, P4HB, PA2G4, PALLD, PANK2, PANX2, PAPSS2, PAQR7, PARP2, PARVB, PBK, PCDH7, PCDHA1, PCK2, PCMTD1, PCMTD2, PCOLCE2, PDGFC, PDPN, PDSS1, PDXK, PDZD2, PEAR1, PEDS1, PEG10, PEMT, PFDN6, PFKFB4, PFN2, PGGHG, PGM2L1, PGM3, PHACTR3, PHLDA3, PHLDB1, PHTF1, PI4K2A, PIAS2, PIF1, PIGY, PISD, PITPNC1, PLAAT3, PLAC8, PLAT, PLAU, PLCB4, PLCG1, PLCH2, PLD5, PLEC, PLEKHG4, PLIN3, PLK4, PLOD2, PLPP2, PLS1, PLSCR3, PLXDC2, PLXNA3, PNPT1, PODXL, PODXL2, POFUT2, POGLUT3, POLE, POLR1H, POLR3G, POLR3K, PON2, PPA2, PPARG, PPIH, PPL, PPP1R13L, PPP1R15A, PPP1R18, PPP2R2B, PRICKLE2, PRIM1, PRKCZ, PRMT1, PRMT3, PRNP, PROM2, PROS1, PRPS2, PRR15L, PRR32, PRR5L, PRSS21, PRSS23, PRSS8, PRUNE2, PRXL2A, PSAT1, PSG4, PSIP1, PSMA3, PSMC4, PSMD8, PSRC1, PTGES2, PTGR1, PTGR2, PTK2, PTPMT1, PTPN1, PTPN12, PTPRE, PTTG1, PUF60, PURB, PXDN, PXYLP1, PYCARD, PYGL, QRFPR, RAB11FIP5, RAB25, RAB27B, RAB31, RAB5B, RABAC1, RABGEF1, RAC2, RACGAP1, RAD21, RAD51AP1, RAD54L, RADX, RAET1G, RAI14, RAN, RANBP1, RAPGEF2, RAPGEF3, RAPGEFL1, RARRES1, RASSF7, RBCK1, RBM33, RBM47, RCC2, RDH16, REPS2, RERG, RETREG1, RFC3, RFC4, RFC5, RGL1, RGS11, RGS12, RHBDF1, RHBDF2, RHOC, RIOK3, RNASE7, RNASEH2A, RNF144B, RNF207, RNF24, RNFT2, ROMO1, RPA2, RPAIN, RPL39L, RPL8, RPS15, RPS6KA2, RRAS, RRBP1, RRM1, RSRP1, RTL8C, RTN1, RUVBL2, RYR1, S100A11, S100A14, S100A3, S100A4, S100P, S1PR3, SAA2, SAA4, SAMD9, SAMSN1, SAPCD2, SAT1, SC5D, SCEL, SCG2, SCG5, SCNN1B, SCNN1G, SDC4, SDHA, SDHB, SDHD, SEC31A, SEC61G, SECISBP2L, SEH1L, SELENBP1, SELENOM, SELENOS, SEMA3C, SERBP1, SERINC2, SERINC3, SERPINA1, SERPINA3, SERPINB7, SERPINE1, SEZ6L2, SFXN4, SGCE, SGO1, SH3BGRL, SH3KBP1, SH3RF2, SH3YL1, SHMT1, SHMT2, SHROOM4, SIGMAR1, SIRPA, SIVA1, SKA1, SKA3, SKP2, SLC12A4, SLC12A9, SLC16A14, SLC16A2, SLC16A9, SLC25A51, SLC27A2, SLC2A6, SLC2A9, SLC31A2, SLC35A2, SLC35G2, SLC37A3, SLC39A4, SLC43A2, SLC43A3, SLC44A2, SLC46A3, SLC4A5, SLC66A3, SLC68A1, SLC9D1, SLFN13, SLX4IP, SMAD3, SMAD4, SMARCA1, SMC2, SMC4, SMIM19, SMOC1, SMTN, SNAPC1, SND1, SNF8, SNRNP25, SNRNP40, SNRNP70, SNRPA, SNRPF, SNRPN, SNU13, SNURF, SNX24, SNX8, SORT1, SP110, SPARC, SPATA18, SPC24, SPECC1, SPESP1, SPINK6, SPOCK1, SPRR2D, SPRY2, SRC, SRGAP1, SRPK2, SRPX2, SSRP1, SSTR2, ST14, ST3GAL5, ST6GAL1, ST6GALNAC2, ST7, STARD13, STAT2, STAT4, STMN3, STOML2, STRIP2, STYXL1, SUGCT, SULT1A1, SUMO2, SUSD6, SUV39H1, SYBU, SYDE1, SYT15, SYTL2, TACC2, TAF13, TAF5, TAGLN, TANC2, TAPBP, TATDN1, TBC1D16, TBC1D2, TBL1X, TCEA2, TCEAL3, TCEAL9, TCERG1, TCP11L1, TDRD1, TEDC1, TEDC2, TENT5B, TFAM, TFAP2C, TFCP2L1, TFG, TFPI, TGFA, TGFB2, TGFBR2, TGM2, TGOLN2, THBD, THBS3, THEM6, THOC1, THOC3, TIMELESS, TIMM10, TIMP2, TINAGL1, TIPARP, TIPIN, TM7SF3, TMEM106A, TMEM106C, TMEM120A, TMEM132A, TMEM14A, TMEM154, TMEM156, TMEM17, TMEM184B, TMEM216, TMEM230, TMEM267, TMEM44, TMEM45A, TMEM54, TMEM8B, TMEM97, TMEM98, TMPO, TMPRSS15, TMPRSS3, TMSB15B, TMX3, TNC, TNFAIP1, TNFAIP3, TNFRSF14, TNFRSF6B, TNFSF14, TNFSF15, TNIP1, TNIP3, TNK2, TNPO1, TNS3, TOM1, TOP2A, TOR3A, TOX2, TP53I3, TP53INP1, TP63, TPD52L1, TPD52L2, TPI1, TPK1, TPM1, TPRG1L, TPST1, TRABD2A, TRAF3IP2, TRAK1, TRAM2, TRAP1, TRIM22, TRIML2, TRIOBP, TRMT11, TRMT5, TRNP1, TSC22D2, TSPAN10, TSPAN13, TSPAN7, TSPAN9, TTK, TTPAL, TTYH3, TUBB3, TUBG1, TWIST1, TXNIP, UAP1, UBASH3B, UBE2C, UBE2H, UBE2T, UCN2, UGCG, UGP2, ULBP2, ULK1, UPK3BL1, UQCC2, UQCRFS1, USP49, VANGL2, VAT1, VEGFC, VGF, VOPP1, VRK1, VSTM2L, VWA8, WIPI1, WIPI2, XRCC5, XRCC6, YEATS4, YIF1A, YIPF1, YIPF5, YOD1, YPEL3, YPEL5, YRDC, ZBED2, ZBTB4, ZC3H12C, ZFHX3, ZFP36L1, ZFYVE26, ZGPAT, ZHX3, ZMAT3, ZNF14, ZNF185, ZNF22, ZNF239, ZNF319, ZNF337, ZNF395, ZNF419, ZNF511, ZNF532, ZNF549, ZNF69, ZNF786, ZNF91, ZNFX1, ZSWIM4, ZSWIM8, ZWINT, ZYX

Column: srep08535-s3.xls-Table_S2-Unnamed_7
Caption: Supplementary InformationSupplemental Table S2
Genes (1646): AAR2, ABCA12, ABCA6, ABCA9, ABCB10, ABCB7, ABCB9, ABCC2, ABHD3, ABHD8, ABL2, ABR, ABRAXAS1, ACACB, ACAT2, ACKR1, ACLY, ACO1, ACOX2, ACSF2, ACSL5, ACSS2, ACTA2, ACTL6A, ADAM8, ADAMTS6, ADGRL2, ADIPOR1, ADIRF, ADM, ADORA1, ADORA2B, ADRB2, ADTRP, AFAP1, AFAP1L2, AFG3L2, AGAP3, AGRN, AGTRAP, AHNAK2, AIDA, AIF1L, AIG1, AJUBA, AKAP12, AKR1A1, AKR1B1, AKR1B10, AKR1C2, AKR1C3, AKR1C4, ALDH1A3, ALDH3A1, ALDH3B1, ALG14, ALG6, ALKBH2, ALOX5AP, ALS2CL, AMT, AMY1A, AMY1B, ANGPTL4, ANKIB1, ANKRD1, ANKRD10, ANKRD22, ANKRD6, ANTXR1, ANTXR2, ANXA8, ANXA8L1, AOX1, AP1S1, AP1S2, APIP, APLP1, APOBEC3F, APOBEC3G, APPL2, ARAP3, ARF4, ARFGAP1, ARFGAP3, ARHGAP19, ARHGAP44, ARHGAP45, ARHGDIB, ARHGEF16, ARHGEF18, ARHGEF3, ARID3A, ARID5B, ARK2C, ARK2N, ARL6IP6, ARPC1B, ARV1, ASAP2, ASAP3, ASNS, ASPM, ASS1, ATAD1, ATF4, ATF5, ATL1, ATOSA, ATOSB, ATP1B1, ATP2B4, ATP5F1A, ATP5MC1, ATP5MC2, ATP5MJ, ATP6V0A1, ATP6V0A4, ATP6V1B1, ATP6V1F, ATP9A, ATPAF1, ATRN, ATXN7L2, AURKB, AXL, B4GALT5, B4GALT7, BAG6, BAIAP2L1, BAIAP2L2, BAMBI, BASP1, BCAP29, BCAT2, BCCIP, BCL2L1, BCL2L12, BCL3, BCL7C, BDKRB1, BET1, BIN1, BIRC3, BLCAP, BMP1, BMP2, BMPR2, BNIP3L, BRI3, BRI3BP, BRSK1, BSDC1, BST2, BTG1, BUB1, C10orf67, C12orf75, C17orf58, C1QBP, C1QTNF1, C1R, C1S, C1orf115, C1orf116, C3, C5orf46, C6orf136, C6orf141, C7orf25, CA12, CA2, CA9, CACYBP, CALCOCO1, CALD1, CALU, CAMK2B, CAND1, CAP1, CAP2, CAPRIN1, CAV1, CAV2, CAVIN1, CBLB, CBS, CBX5, CCBE1, CCDC102A, CCDC106, CCDC34, CCDC80, CCDC90B, CCDC93, CCDC9B, CCL20, CCN1, CCNA1, CCNA2, CCNB1, CCNB2, CCND2, CCNE1, CCNG2, CCNK, CCNO, CCPG1, CD14, CD151, CD163L1, CD1D, CD24, CD44, CD58, CD59, CD68, CD70, CD82, CD99L2, CDA, CDC123, CDC20, CDC25C, CDC42EP4, CDC42EP5, CDC7, CDCA7, CDH10, CDH13, CDH2, CDK1, CDK14, CDK4, CDK5RAP3, CDK6, CDKN1A, CDKN3, CDR2L, CDT1, CELSR3, CEMIP2, CENPE, CENPV, CEP41, CEPT1, CES1, CES2, CFAP58, CFB, CFH, CFLAR, CGB1, CGB5, CGGBP1, CGN, CHCHD10, CHDH, CHIC2, CHMP4B, CHPF, CHPF2, CHRNA5, CHST12, CHST7, CHTOP, CISD2, CITED2, CITED4, CKAP2L, CKS1B, CKS2, CLCA2, CLCF1, CLDN1, CLDN12, CLDN7, CLIC3, CLINT1, CLK1, CLTB, CMIP, CMKLR2, CMSS1, CMTM3, CNIH1, CNN2, CNN3, CNOT4, CNPY3, CNPY4, CNTN3, CNTNAP1, COASY, COG5, COG6, COL12A1, COL16A1, COL17A1, COL6A3, COL7A1, COL8A1, COMTD1, COPG1, COPG2, COQ10B, COQ3, COQ8A, COQ9, COX5A, COXFA4L3, CPA4, CPE, CPS1, CPVL, CRB3, CREB3L2, CREBZF, CRIM1, CRLS1, CROT, CRYZL1, CSF1R, CSF3, CSGALNACT1, CSMD3, CSNK2B, CST3, CST6, CSTF3, CTSB, CTSC, CTSZ, CTXN1, CUTC, CUX1, CXCL1, CXCL16, CXCL2, CXCL8, CXCR4, CXXC1, CXXC5, CYB561A3, CYB561D2, CYB5A, CYB5R1, CYB5R2, CYC1, CYP1B1, CYP20A1, CYP26B1, CYP27B1, CYP2J2, CYP4B1, CYP4X1, CYREN, CYTH1, CYTH2, CZIB, DAAM1, DAGLB, DBN1, DBNDD1, DBNDD2, DBNL, DCAF7, DCN, DCUN1D3, DDIT4, DDX19B, DEFB103A, DENND11, DENND6B, DEPDC1B, DEPP1, DGLUCY, DIAPH1, DIP2B, DIPK1A, DIPK2A, DIS3L, DIXDC1, DKK1, DLAT, DLG5, DLGAP4, DLGAP5, DLK2, DLL1, DLL3, DMBT1, DMKN, DNA2, DNAJB2, DNAJB6, DNAJB9, DNAJC12, DNAJC15, DNASE1L1, DNER, DOCK11, DPM3, DPYD, DPYSL2, DPYSL3, DRAM1, DSCC1, DSG2, DSG3, DST, DSTN, DTX2, DUSP6, DYNC2I2, DYNLRB1, DYNLT2B, EBP, ECHDC3, EEF1B2, EFEMP1, EFNA1, EFR3B, EGFR, EGR1, EHD1, EHD2, EIF6, ELFN2, ELL2, ELMO2, ELOVL4, ELOVL6, ENC1, ENKD1, ENOSF1, ENPP4, ENPP5, ENSA, ENTPD2, EPAS1, EPB41L5, EPCAM, EPHA1, EPHB4, EPHX4, ERBB3, ERCC1, ERMP1, ERP29, ERRFI1, ERVMER34-1, ESD, ETNK1, ETS1, EVA1A, EVA1C, EVI2A, EXOSC8, EXOSC9, EXT1, EXT2, EXTL2, EYA2, F12, F2RL1, F3, FADS3, FAHD1, FAM114A1, FAM162A, FAM167A, FAM171A1, FAM20C, FAM241A, FAM50A, FANCD2, FANCE, FANCG, FAP, FARP1, FASN, FASTKD1, FAT1, FBL, FBXL18, FBXO2, FBXO32, FECH, FERMT1, FEZ1, FGD6, FGF2, FGFBP1, FGFR3, FGFRL1, FGGY, FHL2, FHOD3, FIRRM, FKBP14, FKBP1A, FKBP5, FLNB, FLRT2, FLRT3, FN1, FNDC3B, FOLR3, FOS, FOXA1, FOXD1, FOXK1, FOXN3, FOXQ1, FOXRED1, FRAS1, FRMD6, FSCN1, FSTL1, FSTL3, FTH1, FTL, FUCA1, FUCA2, FUT3, FUT8, FXYD3, FXYD5, GABARAPL1, GABRA2, GADD45A, GADD45B, GALNT1, GALNT11, GALNT14, GALNT18, GALNT2, GALNT3, GART, GAS1, GAS6, GASK1B, GATAD1, GBA1, GBP1, GBP2, GCNT1, GDF15, GDPD5, GEMIN2, GFPT1, GFPT2, GINS2, GJB2, GJC2, GLCE, GLDC, GLIPR1, GLRB, GLS2, GLTP, GM2A, GMDS, GMNN, GMPS, GNA12, GNAI2, GNAS, GNB2, GNG11, GNPDA1, GOLGA3, GOLT1A, GOT1, GPAA1, GPAM, GPC4, GPER1, GPHRB, GPM6B, GPR108, GPR141, GPR87, GPRC5A, GPRC5C, GRB10, GRN, GSDMC, GSDME, GSR, GSTA4, GTPBP6, H2AC18, H2AC19, H2AC20, H2AC6, H2AJ, H2BC12, H2BC5, H4C14, HAS3, HAUS8, HAX1, HBEGF, HEG1, HELZ, HELZ2, HERPUD2, HES2, HES4, HFE, HIBADH, HIF1A, HIPK2, HIRIP3, HLA-B, HLA-DRA, HM13, HMBS, HMCES, HMGB2, HMGB3, HMGN5, HMMR, HNRNPA1, HNRNPA2B1, HNRNPC, HNRNPD, HNRNPH3, HNRNPM, HOOK1, HOXC13, HOXC6, HPS5, HRCT1, HRK, HS3ST3A1, HS6ST2, HSD11B1, HSD17B11, HSD17B12, HSD17B2, HSD17B8, HSF2BP, HSPA14, HSPA1A, HSPA1B, HSPB1, HSPD1, HSPE1, HYAL1, HYAL3, HYLS1, ICA1, ID3, IDUA, IER3IP1, IFFO2, IFI27L2, IFI44L, IFITM1, IFNLR1, IFRD1, IGF2BP3, IGFBP2, IGFBP7, IGSF3, IKBIP, IKBKE, IL10RB, IL13RA1, IL1A, IL1B, IL27RA, IL32, IL33R, IL6, IL7R, ILDR1, IMPDH2, INAVA, INF2, INO80C, INPP5D, INSC, INTS13, INTS14, IRAK2, IRF1, IRS1, IRS2, IRX2, IRX3, IRX5, ISG15, ISG20, ISL1, ISOC1, ITGA10, ITGA6, ITGAV, ITGB1, ITGB1BP1, ITGB2, ITGB4, ITPKA, IVNS1ABP, JAG1, JAM3, JPH2, JUN, KANK4, KCNB2, KCNG1, KCNIP3, KCNJ15, KCNK6, KCNN4, KCNS3, KCTD10, KCTD11, KCTD6, KDELR2, KDELR3, KDM2B, KDSR, KIF11, KIF18A, KIF20A, KIF20B, KIF22, KIF2C, KLHL24, KLHL7, KLK5, KLK7, KNTC1, KPNA2, KRABD3, KRT15, KRT16, KRT17, KRT34, KRT6A, KRT6B, KRT6C, KRT7, KRT80, KRTCAP3, KYAT1, KYNU, L2HGDH, L3MBTL2, LAD1, LAMA3, LAMB1, LAMB3, LAMC2, LAMP2, LAMP3, LAPTM5, LARGE1, LARP6, LBR, LCN2, LCP1, LDB2, LEF1, LEPR, LFNG, LGALS3BP, LGALS7B, LGMN, LHFPL6, LIMA1, LIN9, LIPG, LIPT1, LMAN1, LMBR1, LMNB1, LONP1, LOX, LPAR6, LPIN1, LPP, LPXN, LRAT, LRATD2, LRG1, LRP8, LRR1, LRRC14, LRRC8B, LSM4, LTBP2, LUZP1, LY6E, LYPD3, LYSET, LYSMD2, M6PR, MACROH2A2, MAD2L1, MAFB, MAFF, MAGED1, MAGED2, MAL2, MALL, MALT1, MANEA, MANEAL, MAOA, MAP1B, MAP1LC3B, MAP7D1, MAPK13, MAPK8IP3, MAPKAP1, MAPRE1, MARCKS, MARCKSL1, MARVELD3, MAST4, MAT2A, MATR3, MB21D2, MBD1, MBNL2, MCM2, MCM3, MCM4, MCM5, MCM6, MCOLN3, MCRIP2, MCTP1, MDK, MDM4, ME2, MED24, MEGF6, MEST, MET, METAP2, METTL17, METTL25B, METTL5, MEX3B, MEX3C, MFAP5, MFGE8, MFSD6, MGAT1, MGST1, MIF4GD, MILR1, MIMS2, MINDY1, MIPEP, MIS18A, MIX23, MKKS, MKRN1, MLLT11, MLPH, MMD, MME, MND1, MOB3B, MOCS1, MOGAT2, MOK, MPZL2, MR1, MRGPRX3, MRPL11, MRPL22, MRPL23, MRPL33, MRPL34, MRPL39, MRPL4, MRPS21, MRPS9, MSN, MSRB1, MSRB3, MST1R, MT1F, MT1X, MTCL2, MTFP1, MTHFD2L, MTMR11, MTPN, MTSS1, MTURN, MUC1, MUTYH, MVP, MXD4, MYADM, MYH9, MYL6, MYL9, MYLIP, MYO18A, MYO1B, MYO5A, N4BP2L2, NABP1, NAGK, NAMPT, NAPB, NARS1, NASP, NAV1, NAXE, NCAPG, NCEH1, NCK1, NCOR2, NCR3LG1, NDC1, NDRG1, NDRG3, NDUFA9, NDUFB9, NDUFS3, NDUFS7, NEDD4, NEDD4L, NEK2, NEMP1, NEXN, NFE2L3, NFKB2, NFKBIZ, NGDN, NHERF1, NIBAN2, NIF3L1, NKX3-1, NLRP3, NME1, NMT2, NMU, NOL11, NOP16, NOTCH1, NOXA1, NPC1, NPM3, NPTN, NQO1, NR1H3, NR2F6, NRBP2, NRCAM, NRDC, NRG4, NSFL1C, NT5C, NT5C2, NT5E, NTN4, NUAK1, NUAK2, NUB1, NUCLEOLIN, NUDCD3, NUDT11, NUDT3, NUDT7, NUF2, NUP107, NUP160, NUP210, NUP42, NUP85, NUSAP1, ODAPH, ODC1, OFD1, OIP5, OPTN, ORC2, ORC3, OSBP2, OSBPL2, OSBPL5, OSGEPL1, OSGIN1, P2RY11, P3H1, P3H2, P4HA2, P4HB, P4HTM, PALLD, PAN2, PANK2, PANX2, PAPPA, PAPSS2, PAQR7, PARP12, PARP2, PARVB, PAWR, PAXBP1, PAXX, PBK, PC, PCCA, PCDH7, PCK2, PCMTD1, PCMTD2, PDGFC, PDGFRL, PDPN, PDSS1, PDXK, PDZD2, PDZK1IP1, PEA15, PEAR1, PEDS1, PEDS1-UBE2V1, PEG10, PEMT, PERP, PFDN6, PFKFB4, PFN2, PGGHG, PGM2L1, PGM3, PHACTR3, PHF19, PHGDH, PHLDA3, PHLDB1, PHLDB2, PHTF1, PI3, PI4K2A, PIAS2, PID1, PIF1, PIK3R4, PINK1, PIR, PISD, PITHD1, PLAAT3, PLAC8, PLAT, PLAU, PLAUR, PLCB4, PLCG1, PLCH2, PLD5, PLEC, PLEKHA1, PLEKHG4, PLIN3, PLK4, PLLP, PLOD2, PLOD3, PLPPR2, PLS1, PLSCR3, PLXNA3, PMEPA1, PMP22, PNISR, PNN, PNPLA8, PODXL, POFUT2, POGLUT1, POGLUT3, POLE, POLR1H, POMGNT1, PON2, POTEF, PPARG, PPIH, PPL, PPP1R13L, PPP1R15A, PPP1R18, PPP2R2B, PRICKLE2, PRIM1, PRKCZ, PRKD1, PRMT1, PRMT3, PRNP, PROM2, PROS1, PRPS2, PRR15L, PRR5L, PRSS21, PRSS23, PRSS8, PRUNE2, PRXL2A, PSAT1, PSG4, PSIP1, PSMD8, PSMF1, PSRC1, PSTPIP2, PTGES2, PTGR1, PTK2, PTPN1, PTPN12, PTPRE, PTPRF, PTPRM, PTPRZ1, PTRH1, PTTG1, PUF60, PURB, PXYLP1, PYCARD, PYGL, QSOX1, RAB11FIP1, RAB11FIP5, RAB17, RAB22A, RAB25, RAB27B, RAB31, RAB5B, RABAC1, RABGEF1, RAC1, RAC2, RACGAP1, RAD21, RAD51AP1, RAD54L, RADX, RAET1G, RAI14, RALA, RAMP1, RAN, RANBP1, RAP1GAP2, RAPGEF2, RAPGEFL1, RARRES1, RASL11B, RASSF7, RBCK1, RBM47, RCC2, RDH16, RELCH, REPS2, RERG, RETREG1, RFC3, RFC4, RFC5, RGCC, RGL1, RGS11, RHBDF1, RHOBTB2, RHOBTB3, RHOC, RHOQ, RIN2, RNASE7, RNASEH2A, RND3, RNF144B, RNF207, RNF24, RNFT2, ROBO3, ROMO1, ROS1, RP9, RPA2, RPAIN, RPL39L, RPS15, RPS29, RPS6KA2, RRAS, RRBP1, RRM1, RSU1, RTCA, RTL8C, RTN1, RTTN, RUVBL2, RYR1, S100A11, S100A14, S100A4, S100A8, S100A9, S100P, SAA1, SAA2, SAA4, SAMD9, SAMSN1, SAPCD2, SAR1A, SAT1, SCD, SCG2, SCG5, SCNN1B, SCNN1G, SCRN1, SDC4, SDCBP2, SDHA, SDHB, SDHD, SEC11C, SEC22C, SEC23B, SEC24D, SEC31A, SEC61G, SECISBP2L, SEH1L, SELENBP1, SELENOM, SELENOP, SELENOS, SEMA3A, SEMA3C, SEMA4D, SERBP1, SERINC2, SERINC3, SERPINA1, SERPINA3, SERPINB2, SERPINB3, SERPINB5, SERPINB7, SERPINB8, SERPINE1, SERPINE2, SERPINI1, SEZ6L2, SFXN4, SGK1, SGO1, SH3BGRL, SH3BGRL3, SH3BP4, SH3KBP1, SH3RF2, SH3YL1, SHMT1, SHMT2, SIGMAR1, SIK1, SIPA1L2, SIVA1, SKA1, SKA3, SKAP2, SKP2, SLC12A2, SLC12A4, SLC12A8, SLC12A9, SLC16A2, SLC16A5, SLC16A9, SLC1A3, SLC20A1, SLC20A2, SLC22A4, SLC25A18, SLC25A24, SLC27A2, SLC27A3, SLC29A2, SLC2A1, SLC2A3, SLC2A6, SLC2A9, SLC31A2, SLC35A2, SLC35C1, SLC35E1, SLC35G2, SLC37A3, SLC37A4, SLC39A14, SLC39A4, SLC39A6, SLC39A8, SLC3A2, SLC43A2, SLC43A3, SLC44A1, SLC44A2, SLC46A3, SLC47A1, SLC50A1, SLC66A2, SLC66A3, SLC68A1, SLC6A15, SLC9D1, SLPI, SLX4IP, SMAD3, SMAD4, SMC2, SMC4, SMIM14, SMIM19, SMOC1, SMPDL3B, SMTN, SNAI2, SND1, SNF8, SNRNP25, SNRNP40, SNRNP70, SNRPA, SNRPF, SNRPN, SNU13, SNURF, SNX24, SNX8, SOCS2, SOD2, SORL1, SORT1, SOX4, SP110, SPATA18, SPC24, SPCS3, SPECC1, SPECC1L, SPESP1, SPINK6, SPOCK1, SPRR2D, SPRY2, SRC, SREBF1, SRGAP1, SRPK2, SRPX2, SRXN1, ST14, ST3GAL5, ST6GAL1, ST6GALNAC2, ST7, STARD13, STAT2, STAT4, STING1, STMN3, STOML2, STYXL1, SUGCT, SUGP2, SULF2, SULT1A1, SULT1A2, SULT1A3, SULT1A4, SUMF2, SUMO2, SUSD2, SUSD3, SUSD6, SUV39H1, SWAP70, SWI5, SYBU, SYDE1, SYS1, SYT15, SYT8, SYTL1, SYTL2, TACC2, TAF13, TAF5, TAGLN, TAGLN2, TANC2, TAPBP, TATDN1, TAX1BP1, TAX1BP3, TBC1D16, TBC1D2, TBL1X, TCEA2, TCEAL3, TCEAL9, TCERG1, TCFL5, TCP11L1, TECR, TEDC1, TEDC2, TELO2, TFAM, TFAP2C, TFCP2L1, TFG, TFPI, TGFA, TGFB2, TGFBR2, TGFBR3, TGM1, TGM2, TGOLN2, THBD, THBS1, THBS3, THEM6, THNSL2, THOC1, THOC3, TIGAR, TIMELESS, TIMM10, TIMP2, TINAGL1, TIPARP, TIPIN, TJP3, TKT, TLCD4, TM7SF2, TMED10, TMEM106C, TMEM120A, TMEM125, TMEM132A, TMEM135, TMEM14A, TMEM154, TMEM156, TMEM158, TMEM160, TMEM184B, TMEM216, TMEM230, TMEM267, TMEM44, TMEM45A, TMEM54, TMEM87A, TMEM8B, TMEM97, TMEM98, TMPO, TMSB15B, TMSB4X, TMT1A, TMX3, TNC, TNFAIP1, TNFAIP3, TNFRSF21, TNFRSF6B, TNFSF14, TNIP1, TNIP3, TNK2, TNNI2, TNPO1, TNS3, TOM1, TOMM20, TOP2A, TOR3A, TOX2, TP53I3, TP53INP1, TP63, TPD52L1, TPD52L2, TPGS2, TPK1, TPM1, TPM4, TPRG1L, TPST1, TPST2, TRABD2A, TRAF3IP2, TRAK1, TRAM2, TRAP1, TRIM22, TRIML2, TRMT11, TRMT5, TRNP1, TROAP, TRPC4AP, TSC22D2, TSC22D3, TSLIG3A, TSPAN10, TSPAN13, TSPAN18, TSPAN5, TSPAN7, TSPAN9, TSPYL2, TSTD1, TTC13, TTK, TTPAL, TTYH3, TUBA4A, TUBB2A, TUBB3, TUBG1, TUFM, TUFT1, TUSC3, TWIST1, TXNIP, TYMP, UAP1, UBASH3B, UBE2C, UBE2H, UBE2T, UBE3C, UCN, UCN2, UGCG, UGP2, UGT8, ULBP2, ULK1, UNG, UPK3BL1, UQCC2, UQCRFS1, URGCP, USP42, VAMP3, VANGL2, VARS2, VAT1, VCAN, VDR, VEGFC, VGF, VIM, VOPP1, VPS4B, VRK1, VSIR, VSTM2L, VWA8, WASL, WDR1, WIPI1, WIPI2, WLS, WNT5A, WNT7A, WWC1, XRCC5, XRCC6, YEATS4, YIF1A, YIPF1, YIPF5, YOD1, YPEL3, YPEL5, YTHDF1, YWHAG, ZBED2, ZBTB4, ZC3H12A, ZC3H12C, ZFHX3, ZFP36L1, ZFYVE26, ZGPAT, ZHX3, ZMAT3, ZNF185, ZNF217, ZNF219, ZNF22, ZNF239, ZNF277, ZNF280C, ZNF319, ZNF337, ZNF395, ZNF419, ZNF467, ZNF511, ZNF532, ZNF589, ZNF692, ZNF91, ZNFX1, ZSWIM4, ZSWIM8, ZWINT, ZYX
